Paper: PMC12541429
Gene lists read by software from the paper's tables and supplementary files (Rummagene). Names were converted to human gene symbols, whatever the organism studied; row order is not kept.

Column: pnas.2510243122.sapp.pdf-1-RPL23
Genes (37): AKAP8, AKAP8L, ASRGL1, BAG3, CALU, CAMK4, CAT, CNBP, CRIP2, CUL5, CYB5D1, DNAJB6, ERH, FLNC, GAPDH, HNRNPF, HNRNPK, HSPA1B, ISG15, LDHB, MIF, PDLIM2, PRDX6, RAN, RBM14, RPL17, RPL19, RPL24, RPL3, RPL30, RPL38, RPL4, RPLP2, RPS20, RPS6, TUBB2A, YWHAZ

Column: pnas.2510243122.sapp.pdf-2-KANK2
Genes (36): ALDOA, CFAP251, CFL1, CIMAP1B, CSRP2, DHX8, DPYSL3, DSTN, ELOC, EPPK1, FARSA, H2AC7, HNRNPA1, HNRNPA2B1, HNRNPAB, HNRNPC, HNRNPH1, HNRNPUL2, HSP90AA1, KRT1, MYH9, NPM1, PFN2, PKIA, PPP1CB, PRDX2, PRDX4, RPL13A, RPL21, RPL28, RPS27, SEPTIN7, SPMIP1, TTLL7, TUBA1B, UBR4

Column: pnas.2510243122.sapp.pdf-3-GSTM1
Genes (36): COL9A2, DSC1, EIF4A1, ENO2, FABP5, FHL1, GABPB1, GPRASP1, GSTM2, HNRNPH2, KHSRP, KRT76, LMNB1, LUC7L3, MT3, RNF150, RPL18A, RPL32, RPL37A, RPL6, RPL7, RPL8, RPS14, RPS15, RPS18, RPS23, RPS24, RPS26, RPS28, RPSA, S100A11, SNRPA1, SSB, THRAP3, TUBB, XRRA1

Column: pnas.2510243122.sapp.pdf-4-H2AC20
Genes (30): ACTG1, ALB, CDK14, CFAP91, DDX41, DNAJA4, EFCAB3, EIF6, ELMOD2, FDX2, GPR179, HAL, HMBOX1, HSPB1, KAZN, KRT77, LGALS1, MARF1, PABPC4L, PRPSAP2, PSMC2, RPL11, RPL34, S100A14, SEC11A, SLCO2B1, TGM1, TMEM200A, U2AF1L4, UPP2

Column: pnas.2510243122.sapp.pdf-5-RPL10A
Genes (12): ATP5F1B, CCDC18, DYDC1, DYNLL1, GGCT, HDLBP, MTPN, PSMA1, RPL15, RSPH1, SNRNP200, TMED2
